Source: Rummagene, which extracts columns of genes from supplementary tables. Genes are given as human symbols even where the study used another organism, and not in the table's order.

Genes (99): A2ML1, ACAN, ACTL8, ADCY1, AGTR1, AMTN, CA2, CABCOCO1, CALML5, CCKBR, CD52, CHAD, CHGA, CHIT1, CHRM3, CHRM4, CHST8, CLEC3A, COL2A1, CRABP1, CRISPLD1, CST2, CST4, CST5, DHRS9, DNER, DUSP9, ELF5, EN1, EPO, EXTL1, FABP7, FAM3D, FCER2, FCRL1, FYB2, FZD9, GABBR2, GABRQ, GAD1, GALNT5, GDF9, GFRA3, GLYATL2, GRIA2, GSTM5, HAO2, IGSF1, KCNG1, KCNQ4, KLK3, KRT81, KRT83, LEMD1, LRP1B, LTF, MS4A1, MT1H, NEK10, NKX1-2, NKX2-5, PAX5, PCSK1N, PDZK1, PLA2G2D, PPP1R14C, PPP4R4, PROM1, RLN2, ROPN1B, RTN1, SCGB2A1, SCRG1, SHC4, SLC15A1, SLC1A1, SLC4A4, SLITRK6, SPAG17, SPIB, TCL1A, TCN1, TFPI2, TMC3, TMEM156, TPH1, TPRG1, TPSD1, TRH, TRIM72, TTYH1, TUBA3D, TUBA3E, UPK1A, VGLL1, VIPR2, VMO1, ZFP42, ZNF385B
Column: 12920_2023_1590_MOESM1_ESM.docx-0-gene
Caption: Set FDR to 0.05 and Log2FC to **1**  Additional file 1: Table S1. Risk differential analysis of all differentially expressed genes in high-risk and low-risk groups

Paper: PMC10329336
